Paper: PMC9674023
Source: Rummagene, which extracts columns of genes from supplementary tables. Genes are given as human symbols even where the study used another organism, and not in the table's order.

Column: NIHMS1847457-supplement-Table_S3.xlsx-Normalized_MitoCoP_filtered-ensembl_gene_id
Caption: in mitochondria isolated from wildtype or MTCH2 depleted cells (Fig. 2A, fig. S7A, Tables S2–**3**)
Genes (790): PPTC7 PDP1 ECI2 MGST3 GPD2 NDUFB3 PCCA PNPLA8 DNAJC11 PTGES2 TMEM126B SDHD KIAA1191 TEFM COMTD1 SDHAF1 NLN MCCC2 XPNPEP3 NUDT6 HEBP1 GRSF1 TOMM70 SLC8B1 BOLA3 COQ7 MTFMT COX6C MRPL50 MTERF1 ALDH2 ABHD11 MRPS2 SLC25A14 GCDH MTG1 ACSF2 COX7A2L ISCU MRPL57 AKR7A2 PPIF COX7C MRPS15 TFB2M CMC2 TXNRD2 COQ5 ACSM1 DNAJC30 RIDA SYNJ2BP TARS2 NSUN4 MALSU1 ISCA1 MRPL51 HADH NDUFA5 HIGD1A SLC25A1 SLC25A29 C1QBP TRIT1 SCCPDH FKBP8 C8orf82 NSUN2 GLRX5 NDUFAF3 ACSL4 FUNDC1 RNASEH1 CYB5R1 MRPL49 FECH FASTKD2 TIMM17B TOMM34 ALDH6A1 UQCC2 GSR GRHPR NDUFAF1 NAXE NDUFS7 HIBCH MRPL21 MTHFD2 NAXD POLRMT LIG3 ARMC1 GLOD4 SDHB COX5B MRPL41 GCAT ABCB6 MRPL42 MRPS30 SLC25A21 ABHD18 SLC35A4 MIGA2 COA1 ACAD9 NDUFV3 PDHA1 MRPS17 MCUB NDUFB11 COX4I1 OXCT1 NME4 MRPL47 SLC25A38 PTRH1 TOMM40 MRPL33 CRAT NDUFC1 UQCRB HDHD3 TIMM8A SLC25A40 TATDN1 DLD BAX SLC25A15 ATP5F1A BBC3 SUPV3L1 CTPS2 RHOT1 NIT2 PCBD2 SUCLG2 ACOT13 PRDX5 COX19 MRPL24 COX7B MCU MRPL34 CCDC127 UQCRQ PPM1K MTCH1 MCEE FAHD2A SUOX ERAL1 COX15 DIABLO SLC25A28 FASTKD3 MRPL2 PDHX IBA57 ATP5ME PDSS1 ATAD3B PARL GRPEL1 ECHS1 FASTKD1 NFU1 DARS2 PGAM5 DLST TIMM10B DUS2 MPST REXO2 SLC25A39 ABHD10 COQ3 STAR HINT2 FUNDC2 ELAC2 METTL15 MRPL35 NDUFB8 TIMM9 SPR MTRF1 HSD17B7 IMMP2L MECR KYAT3 MCAT UQCC5 GATB GSTZ1 RHOT2 MDH2 LIPT1 MLLT11 PET117 NDUFB5 OXSM PCCB GUF1 ENDOG GFM2 TUFM GLUD1 CHDH THEM4 NUBPL COASY MRPL15 CHCHD5 TRNT1 TDRKH QTRT2 MRPS10 MRPL32 MRPS18C NIT1 MRPL53 MRPL16 ACAA2 SFXN4 RPUSD4 PDE12 PET100 ETFA MTIF2 NDUFB7 DNLZ GFM1 OXNAD1 ALDH9A1 NDUFA12 SOD1 ECHDC3 COQ8B BCL2L13 ROMO1 HMGCL COA7 NDUFAF4 TIMM44 NUDT9 FARS2 TRABD MRPL58 UQCRFS1 FPGS VDAC3 TMEM126A TRMT11 NUDT1 BCS1L FIS1 DCXR BAK1 SFXN1 MTPAP ATP5F1C AFG3L2 TIMM8B HSDL2 MCCC1 TWNK PARS2 QDPR PNPT1 LACTB DBT VWA8 NDUFS2 UNG TOMM22 MTX2 MACROD1 CCDC90B TIMM17A TFB1M TTC19 FAHD2B COX16 GLS SLC25A18 CYC1 SLC25A23 HADHB ACADM DECR1 GOT2 ETFRF1 GTPBP3 MRPS14 LYRM2 FHIT COX20 RACGAP1 COA4 TRAP1 NDUFAB1 ACAD8 ARMCX3 NOCT MRPS35 MRPL52 ECSIT MRPL28 HTATIP2 UQCC3 RPIA MTHFS MCUR1 THNSL1 CCS COQ10B CHCHD2 OXLD1 NDUFA13 CPT1A FASTKD4 SPRYD4 ECI1 SIRT5 OVCA2 NME3 COQ6 HTD2 UQCRH GLRX2 MRPS25 TFAM ETHE1 NDUFS8 LRPPRC EXD2 TIMM13 NUDT8 COX14 SLC25A20 PTRHD1 SLC25A13 STARD7 NDUFAF7 SDHAF3 SLC25A12 DLAT MRPL11 TIMMDC1 TIMCC ARL2 MPC2 NDUFAF5 ATP7B NDUFS5 PLD6 TRMT5 MFN2 NDUFA2 NDUFB9 LIPT2 DUT NDUFB10 BCL2L11 SNAP29 TIMM10 MRPL30 GPT2 MRPL40 ALAS2 TRUB2 WARS2 METTL8 ATP5F1B SMIM8 SLC25A42 PTCD2 GRPEL2 ALDH5A1 COX11 NDUFAF6 LONP1 TRIAP1 CBR4 MSRB2 SLC25A46 TIMM50 HIGD2A TACO1 ISCA2 OXA1L COQ4 TK2 PISD GATC PHB2 NDUFB6 NIPSNAP2 SMIM12 AIFM1 SLC25A22 OGDHL IMMP1L QTRT1 TOMM5 GTPBP10 MFN1 APEX1 RPUSD3 CRYZ UQCC1 SPATA20 CPOX SLC25A44 ACSM3 PRELID3B NDUFB4 TIMM23 CPT2 COX5A MRPL17 ALDH1L2 PGS1 MICU2 MMAB IDE DNAJC19 MRPL19 COXFA4 NDUFAF2 CMPK2 SLC25A10 MRPL18 CYCS TMEM11 ANGEL2 ACOT9 COA6 MRS2 C15orf61 SAMM50 LYPLAL1 ALDH4A1 SDR39U1 VDAC2 TRUB1 ACO2 MTFR2 LACTB2 MRPS33 OCIAD1 MRPS31 GOLPH3 BAD NDUFB2 PDPR MTHFD1L UQCR10 MRPL38 SELENOO RMND1 NDUFA7 MAIP1 TOMM20 SLC25A6 PDHB CYB5R3 CCDC51 CLYBL NDUFA10 TMEM160 MTFP1 ABCB10 PDK1 NIPSNAP3A ATPAF2 MRPS23 METAP1D SIRT3 MRPS28 POLG NADK2 PDF MTFR1 TOMM40L SLC25A33 MTG2 HK1 HADHA MRPS24 NOA1 BRI3BP HSDL1 LETMD1 LYPLA1 TMEM223 SLC25A36 UQCRC2 HSD17B10 MBLAC2 ACADSB SDHC MRPL27 MRPS7 ACAD10 SUCLG1 NT5C COX18 ABCB8 ISOC2 MRPL46 METTL17 AKAP1 MRPL55 GPAM TSFM PTCD1 GHITM BNIP3L PDSS2 QRSL1 SFXN5 HCCS PIGBOS1 NDUFA1 TMLHE ATPAF1 MFF TRMT2B FDX2 RBFA ETFB HAX1 AFG1L ATP5PO NDUFA9 DHODH SLC25A16 COQ9 BCKDHB SLC30A9 BCL2L1 NTPCR ALKBH7 OPA3 BPHL DNMT1 ATP5MGL TRMT10C FDX1 PTPN11 GTPBP8 MRPS9 MRPL37 MRPL12 CISD1 MCL1 SFXN2 STX17 MRPS6 DMAC2 MTERF3 TATDN3 FASTKD5 DTYMK MTIF3 AK2 SLC25A37 LETM1 MRPL54 PDK2 RCC1L FLAD1 DHFR ADCK1 PUSL1 FAHD1 MRM3 HIBADH LARS2 NFS1 PUS1 PPOX COX7A2 COX8A PYCR2 MIMS1 SUCLA2 DTD1 MRPL20 SDHA OMA1 MPV17L2 MRPL13 GDAP1 RMDN2 GTPBP6 MRPS27 VARS2 ACADS POLDIP2 SCO1 CYB5B L2HGDH NGRN SLC25A32 GLYAT TRMT1 UQCRC1 RMDN3 ATP5F1D MRPL44 MRPS22 TMEM141 PRELID1 TRMU MUL1 YBEY GSTK1 HTRA2 KIF23 MLYCD TMEM242 CLPX ALDH18A1 OGDH MTRF1L ETFDH FOXRED1 D2HGDH PNPLA4 MTERF4 OSGEPL1 TXN2 SPG7 PC MRPL4 MRPS5 ATP5MC1 AK4 COA3 NDUFV1 MIEN1 MRPS11 SLC25A11 RAB24 FDXR COQ8A SHMT2 DHTKD1 ACSF3 MIMS2 ARG2 SDHAF2 CLPP MRPS18A NT5DC3 CMC1 TSPO COX17 MIPEP CARD19 ACSL1 MAVS MGME1 HARS2 PREPL LIAS ALDH1B1 AARS2 SLC25A30 NDUFA8 HINT3 RSAD1 MRPL1 SMIM26 MRPL48 HAGH BCKDHA NT5C3A TMEM65 CEBPZOS HDHD5 NNT MOCS1 MRRF MRPL22 HEMK1 NIPSNAP1 STOML2 IDH3G DDX28 FAM185A PRDX3 MRPS26 NDUFB1 RMDN1 MARS2 MISO1 TMEM70 UQCC4 NDUFC2 MMAA MRPL9 MRPL10 ACAT1 OAT EARS2 MTX1 ACADVL PNPO FXN TMEM177 IDH2 PLPBP GPX4 IDH3B BCAT2 ARMC10 TST COX6A1 TOMM6 IDH3A SLC25A4 LAP3 NUDT13 NSUN3 MTERF2 ACYP2 PREP NARS2 MRPS34 MICU1 ME2 RTN4IP1 NUDT19 NDUFS6 MRPL39 AUH CARS2 NIPSNAP3B CS MRPS16 SLIRP NDUFA11 BOLA1 SLC25A5 LMO7 NDUFS4 FAM162A MPC1 ABCB7 SUGCT MRPL3 THG1L PTRH2 YRDC TMEM186 SCO2 ALKBH1 MRM2 YARS2 MRPL14 UQCR11 BCKDK PYCR1 TIMM21 PARK7 TRMT61B GCSH NME6 YME1L1 VDAC1 HSCB POLG2 MRPS21 PPA2 RARS2 NDUFV2 IARS2 TOP1MT COX6B1 SDHAF4 DGUOK SLC25A19 BPNT1 TIMM29 USP30

Column: NIHMS1847457-supplement-Table_S3.xlsx-Normalized_MitoCoP_filtered-Gene_Symbol
Caption: in mitochondria isolated from wildtype or MTCH2 depleted cells (Fig. 2A, fig. S7A, Tables S2–**3**)
Genes (862): BCKDHA MIPEP MT-ATP8 MRPL24 ARMCX3 UQCRB IDE FDX2 GSTZ1 ISOC2 MT-ATP6 MRPS6 COX5A MCAT LACTB2 MTFR2 SLC25A40 MRM1 ACSL1 TMEM160 HAX1 SLC25A19 COQ3 MRPS7 PTRH2 MRPS28 TTC19 GLYAT OXCT1 TFB2M ALDH5A1 HADH BCL2L13 MRPS22 MRPL40 CYB5R3 LONP1 DUS2 SDR39U1 TMEM126B NDUFS4 ABHD11 IDH2 SNAP29 MTX1 ACADSB SIRT5 RNASEH1 DDX28 TMEM65 SLC25A22 OGDH NIPSNAP3B FMC1 KYAT3 ACAD9 HTATIP2 MAIP1 PNKD ECHS1 BPNT1 UQCRC2 HADHA MRPS10 MTG2 TIMM21 MPST ACOT13 GATB ATP5F1A MICU1 SLC25A37 HEBP1 DLD COX14 NT5DC3 HAGH GOT2 PDE12 KIAA1191 MT-ND4 MSRB2 SCO1 MT-ND2 CCDC51 COX6C CUTA MRPS14 ATP5MGL PLPBP TOMM34 AGPAT5 COX17 TACO1 COA4 MCL1 FPGS COX20 NDUFC1 DNAJC11 RPUSD3 SLC25A16 SLC25A5 SUCLA2 RMND1 NDUFB2 NUDT8 MRPL14 NAXD MRRF NDUFV1 TAMM41 TIMMDC1 DGUOK DNAJC30 RPIA ABHD18 COX7C CEBPZOS MECR NSUN2 CCDC90B MTRF1 ALDH18A1 PNPO FUNDC2 HSD17B7 GUK1 NDUFAF5 MRPL30 MMAB OVCA2 NSUN3 PDP1 MTIF2 NDUFAF7 MTHFD2 TIMM10 SLC25A23 HIBADH NIPSNAP1 TMEM256 PDPR SLC25A32 OMA1 NDUFA13 PDHA1 UQCC3 HSD17B10 CISD3 MCUB COX5B TRABD PDSS1 GHITM NDUFA7 ARL2 COX15 MTERF4 SLC25A13 ARMC1 MRPS16 CTPS2 BAX NDUFB5 NADK2 MRPS34 PUSL1 ATP5MC1 HEMK1 LIG3 MRPL27 TMEM177 COA1 SDHB UQCC4 NIPSNAP3A MCCC1 SFXN2 MRM3 LRPPRC COASY PCCA ACADM OAT FUNDC1 MIEN1 MRPL15 RACGAP1 PIGBOS1 MIGA2 HSDL2 MRPL46 CPOX MRPS9 MIMS2 FARS2 ALDH2 MCU ECSIT TOMM20 DUT DHX30 AARS2 NDUFB6 SDHD TXN2 TIMM8A DHRS4 MRPL33 HIGD1A GCDH NDUFA8 FHIT NDUFV2 TIMM8B TMEM126A FAM162A TIMCC HIBCH GATC APEX1 SLC25A44 ACSF2 NDUFS2 MRPL23 ARMC10 METTL17 GRSF1 COQ7 MRPS5 GTPBP8 SPRYD4 MRPL41 MRPL39 SURF1 VDAC3 OXSM CHCHD5 ACAA2 AK4 XPNPEP3 SMIM26 FIS1 ALKBH1 MT-CO3 SLC25A46 UQCR11 NUDT13 TMEM141 SLC35A4 C8orf82 SLC25A12 CMC2 COA3 GTPBP3 MRPS11 SUGCT NIT2 NDUFA10 ETHE1 MFF NDUFC2 MRPL16 UQCR10 MRPL3 VDAC2 REXO2 ISCA2 NDUFB7 MRS2 MRPS30 UQCRQ COQ6 ATP5F1B CLPP GK AK2 TRMT10C PTPN11 COQ10B RSAD1 MTHFD1L HSDL1 MTCH1 CISD1 ACSL4 MT-ND6 IMMP1L SLC25A21 LETM1 PLD6 STAR CDK5RAP1 TIMM9 YBEY CHDH METTL15 MGME1 KGD4 RMDN2 CCS SLC25A15 AKR7A2 TXNRD2 RHOT1 ECI2 CRAT ACAD8 SUCLG1 STOML2 SLC25A6 SIRT2 GTPBP10 MRPS15 D2HGDH DNLZ SLC25A39 SLC25A38 GLRX5 GLUD1 MCUR1 SLC25A1 HTD2 ELAC2 RBFA PYCR2 NDUFA3 UQCRFS1 MT-CYB MRPS21 PTCD1 TOMM40 MICU2 SELENOO GFM2 SLC25A28 TARS2 OCIAD1 MRPS23 ATP5IF1 GSTK1 TIMM44 SCCPDH NDUFA5 MCCC2 ECHDC3 RTN4IP1 TRMT61B ACYP2 SDHC TOMM5 TMLHE COQ5 MTNAP1 MT-CO1 IDH3B CCDC127 TK2 NIT1 RIDA TEFM PDF ATP5F1C MFN2 BOLA1 HTRA2 MRPL2 COX4I1 MRPS17 SOD2 PDSS2 TJP1 METTL8 TPM3 NTPCR PCK2 ACSF3 LARS2 DMAC2 MTIF3 MRPL58 NUDT19 TIMM22 MTFP1 NDUFS3 MRPS12 NDUFA9 TRAP1 ME2 TRMU GRPEL1 ROMO1 SLC25A29 MRPL47 GLRX2 SLC25A25 NDUFA6 FH ACAT1 NDUFS6 TIMM29 SCO2 ALDH6A1 LETMD1 MRPS25 CLPB COX7A2 SLC25A33 MRPS18C PCBD2 MRPL37 MRPL48 LAP3 SARS2 GLOD4 GUF1 PARK7 LMO7 HINT2 NDUFB1 SPG7 MOCS1 TSPO LYPLAL1 PC GCSH PTRHD1 SDHAF2 CARD19 TOMM6 AFG3L2 COXFA4 BCL2L1 TRMT11 MPC1 DLAT TMEM14C TIMM17B NDUFB10 RMDN1 NT5DC2 CLYBL NDUFAF1 ATAD1 SFXN5 GPAM SIRT3 COA7 HDHD5 ALAS2 ADCK5 HK1 BAK1 TRUB1 NFS1 MRPL18 MTERF3 ATPAF2 LYRM2 ALKBH7 NAXE GFM1 FDXR NSUN4 ATAD3A HARS2 PDHX GOLPH3 SLC25A26 PDHB TMEM223 UQCC1 SYNJ2BP TRIAP1 THEM4 FASTKD4 FAHD2B NDUFAB1 MRPL38 VWA8 NGRN MTFR1 QTRT1 NDUFB8 NDUFAF4 MMAA TOMM70 CYCS MRPL42 SMIM8 SLC25A20 NDUFV3 UQCC2 PARS2 SFXN4 MRM2 MRPS27 BNIP3L TOMM22 NUDT9 SLC25A4 THNSL1 NDUFAF2 NDUFS1 RARS2 CMPK2 DIABLO PNPLA4 COQ8B ACADVL MTERF2 TATDN3 GRHPR FAHD2A DHODH ECH1 ADCK1 L2HGDH MTERF1 TIMM50 TRMT5 ATP7B PTPMT1 MTHFS YARS2 PRDX3 PRDX5 FAHD1 ABCB8 STX17 CPT2 RDH13 MT-ND1 NFU1 MTFMT SAMM50 COQ9 TUFM NDUFS7 MRPL54 CHCHD2 RHOT2 FAM185A GCAT MPC2 ATP5PO MRPL21 NNT DLST LOC102724023 CYB5B MPV17L2 MRPL19 MALSU1 COQ4 TFAM COA6 CBR4 SHMT2 MRPS24 RPUSD4 ACSM1 NDUFA1 GTPBP6 MLLT11 THG1L SLC25A30 SSBP1 PRELID3B MRPS18B ARG2 TWNK NDUFA12 IDH3G DCXR MTCH2 ANGEL2 TMEM11 MUL1 YME1L1 TIMM23 MRPL9 SLC25A18 GPT2 AIFM1 SLC25A36 TIMM13 LACTB NARS2 NDUFS8 SUPV3L1 OPA3 IBA57 COX16 IMMP2L MRPL32 MIMS1 TOP1MT SLC8B1 COX6A1 HDHD3 ATAD3B MYO19 SLC25A10 MRPL45 PET117 PPIF WARS2 SDHAF1 HSD17B8 MRPL20 METTL9 NOA1 DTYMK TATDN1 PPM1K DECR1 PARL PGAM5 RMDN3 COX18 IDH3A NDUFAF6 AFG1L NDUFA2 NDUFB9 PTRH1 FASTKD3 MRPS2 TOP3A MCEE ETFDH KIF23 PDK1 COX11 MRPL28 MRPL50 NUDT6 ALDH9A1 GSR ERAL1 MISO1 PTGES2 POLG2 CARS2 COX6B1 NT5C POLRMT MRPS26 PPA2 MRPL51 ACSM3 COX7B LIPT1 DTD1 ALDH1B1 IARS2 MRPS18A MRPL17 NUDT1 STARD7 PHB2 BRI3BP BCL2L11 MSRA MRPL11 CLPX MTG1 GPX4 MRPL13 SLC30A9 SPATA20 AGK ETFA MRPS31 MGST3 SLC25A42 ATP5ME MRPL44 QRSL1 ABCB10 MRPL35 ACOT9 PREPL SMIM12 OPA1 PPTC7 OSGEPL1 BCKDK MACROD1 NUBPL COX8A ABCB6 UQCRH ABHD10 NOCT DNMT1 MRPS35 DHTKD1 OXA1L SLC25A11 AUH GLS SLC25A24 NME4 NME3 MT-ND5 MRPL53 MTPAP OGDHL FASTKD1 FLAD1 MT-CO2 ISCU MRPL12 FDX1 MRPL10 TRNT1 UQCC5 METAP1D FXN LIPT2 MRPS33 PPOX MRPL57 TMEM242 TIMM17A PNPT1 TST NIPSNAP2 ETFB MRPL52 MRPL43 HIGD2A NDUFB3 C1QBP BOLA3 DHFR TRIT1 FASTKD5 BCKDHB HINT3 MRPL1 ISCA1 HSCB TMEM186 BCAT2 MDH2 CPT1A QDPR DARS2 UQCRC1 SFXN1 CMC1 NDUFS5 EARS2 NDUFB11 MLYCD SLIRP LIAS UNG HMGCL TFB1M MBLAC2 NME6 GRPEL2 MRPL22 COX7A2L GDAP1 FKBP8 ACADS PUS1 NDUFAF3 OXNAD1 ATP5F1D SOD1 HADHB SPR CYB5R1 BAD MAVS PNPLA8 SDHAF4 ATP5MF ETFRF1 TDRKH SLC11A2 PCCB TIMM10B RCC1L ECI1 MRPL4 SLC25A3 BBC3 COQ8A AKAP1 HCCS QTRT2 PYCR1 SDHAF3 POLG COX19 NDUFB4 PGS1 ALDH4A1 TMEM70 RAB24 DBT C15orf61 NDUFA11 YRDC MTO1 VDAC1 MTRF1L MTX2 ENDOG CRYZ MFN1 ALDH1L2 FOXRED1 ATP23 PREP TRMT2B PET100 MRPL34 ACO2 PISD OXLD1 FASTKD2 MRPL55 NT5C3A POLDIP2 COMTD1 NLN PRELID1 SUCLG2 SLC25A14 SUOX MRPL49 PDK2 TOMM40L USP30 BCS1L TRUB2 SDHA EXD2 PTCD2 ATPAF1 GPD2 BPHL ABCB7 CYC1 VARS2 FECH TRMT1 CS MARS2 ACAD10 LYPLA1 DNAJC19 TSFM

Column: NIHMS1847457-supplement-Table_S2.xlsx-Normalized_MitoCoP_filtered-Ensembl_Gene_ID
Genes (782): TOMM7 ARMC1 TIMCC COQ9 TIMM21 MRPS18A FAHD2A MRRF MFN1 IDH2 DUT FAHD1 ACSL1 MARS2 NDUFS8 OGDH AKR7A2 PYURF MICU2 TRAP1 TRABD NDUFB6 ATP5F1A PTRH2 STOML2 ACADSB TMEM177 MTO1 TOMM20 MRPL33 SCCPDH TMEM126B EXD2 PRDX3 ECHS1 GCDH DLD SFXN5 ARG2 RTN4IP1 HSD17B7 MRPL28 ATP5F1D PPOX CS SOD1 SLC25A19 TRMU MCCC1 ISCA2 OCIAD1 LACTB2 ETFDH FUNDC2 UQCC1 CDK5RAP1 SLC25A3 POLG2 MPST MRPL53 MRM3 NUBPL OXA1L HTRA2 QRSL1 ABCB7 MACROD1 RPUSD3 GRSF1 MTNAP1 TIMM10 ACSM3 USP30 ACO2 SLC25A22 THEM4 FASTKD1 TMEM11 CPS1 TRMT1 SUOX MRPL57 COX5A IMMP2L SLC25A40 TOMM70 CCS CHCHD7 TRMT61B ACAA2 TATDN1 TOMM22 AKAP1 IARS2 TMEM242 LAP3 RHOT1 NDUFB4 TOMM34 DIABLO OMA1 KIF23 MRPL52 MRPL24 ABCB10 MRPS25 ACSF2 REXO2 OSGEPL1 SPR MRPL54 TACO1 ANGEL2 LETMD1 NDUFS7 CCDC51 KYAT3 ATPAF1 COX8A LIAS METTL15 UQCC4 MRPL3 SIRT5 ATP5MF HADH TDRKH MRPS30 HIBCH CMC2 TMEM186 MRPL12 COX6C ACOT13 FUNDC1 MMAB MRPS2 DUS2 CMC1 IDE TEFM OXCT1 CISD1 COX7C NDUFB10 CTPS2 FARS2 SDHD MRPL18 AK4 SHMT2 COMTD1 AFG1L COA3 MRPL20 SLC25A1 MRPL11 MRPL19 NME4 DHODH YARS2 MGME1 MRPS15 UQCR11 NUDT8 TXNRD2 PCBD2 MRPL35 ETFA ACSL4 ECSIT PIGBOS1 MRPL2 PYCR1 ATP5ME NDUFA10 COX6A1 COA6 NDUFB7 FXN FDX2 MRPL48 UQCC2 BOLA3 PDE12 HTATIP2 PDHA1 MRPS24 CYCS SLC25A51 MRPL40 UQCRH COX15 UQCRC2 HDHD3 ARMC10 PISD TIMM13 PTGES2 SDHAF2 ACSS1 MPV17L2 ETFB HIBADH MRPL50 ME2 TOMM40 NARS2 HCCS SLC25A44 MRPL42 RSAD1 TXN2 TIMM9 ISOC2 MRPL22 PTRHD1 FLAD1 QDPR OXSM TSFM SNAP29 GATC TOMM6 PNPO DGUOK TATDN3 CXorf38 ALDH1L2 COX6B1 CBR4 MTG2 MRPL58 L2HGDH SLC8B1 MRPS34 SLC25A20 MRPL46 DMAC2 GATB MRPL51 ACAD10 YBEY NFU1 GSTZ1 RAB24 ALDH2 MIEN1 GDAP1 BCL2L1 MRPS14 GUK1 MRPL34 NNT IDH3B MRPS17 XPNPEP3 MCCC2 VPS13A CEBPZOS HINT3 PLPBP GRPEL2 TFAM CMPK2 FAM162A BNIP3L GLOD4 DNA2 SLC25A38 PREPL NDUFS6 BPHL COX11 MRPS35 SFXN4 HSD17B10 MRPL37 OXNAD1 PNPT1 TWNK PARS2 TIMM44 PDPR NDUFB3 LYPLAL1 SLC25A37 PRELID1 TPM3 CARS2 SLC25A21 ALDH6A1 MRPL55 BCAT2 GTPBP10 ATAD3A MRPS27 COX5B HSDL1 LYRM2 MRPL49 NDUFA5 C15orf61 NDUFAF5 EARS2 PLGRKT MRPL14 IBA57 NDUFAF3 PTCD1 TIMM8A PET100 MRPL43 TMLHE OPA1 MRPL16 NDUFAF1 HSDL2 SLC25A15 SLC25A14 MTX2 BCL2L13 MTHFD2 GLUD1 NDUFV2 PUSL1 TMEM223 ENDOG NUDT9 SCO2 MRPL1 COX17 TRMT2B DLAT MOCS1 IDH3A ECHDC3 NT5DC2 TIMM17A ATAD3B MTRF1 CLYBL TMEM65 MTG1 GTPBP6 ECI2 FASTKD4 SLC30A9 ACADM CYB5B CRAT AARS2 GLRX5 VDAC3 ARL2 SLC25A6 GTPBP8 SIRT3 CRLS1 NDUFS4 DNAJC19 C8orf82 SLC25A25 DLST DARS2 SLC11A2 NDUFA2 QTRT1 DNAJC11 TMEM70 PPA2 TIMMDC1 MRPS9 UQCRQ SDHC GPD2 C1QBP HARS2 DECR1 NT5DC3 ACAD8 HAX1 PGAM5 UQCRFS1 MTERF4 DHTKD1 PDK1 NT5C3A TIMM50 MMAA FIS1 GOLPH3 NAXE PC ACADS LOC102724023 LETM1 SLC25A4 RMDN1 TRUB1 BCS1L COX4I1 BCL2L11 NDUFA13 GFM1 ISCA1 MCL1 PNPLA4 RCC1L HADHA VWA8 ACAD9 ELAC2 ACAT1 LYRM1 COXFA4 MRPL30 ALDH9A1 MRPS5 SAMM50 BCKDK CRYZ MRPL4 MRPS11 CCDC90B COQ5 NDUFA9 MECR CLUH IMMP1L MTHFS UQCRB GK NIT1 RANBP6 ABCB8 PPTC7 METTL17 SLC25A30 PCCB FOXRED1 SMIM8 ATP5PO COASY NDUFC2 ISCU FDX1 NDUFA7 GCAT MRPL27 MRPL32 MRS2 TSPO MUL1 TARS2 RHOT2 ALDH4A1 TFB1M MRPL39 PTGR3 MRPS16 ACADVL GTPBP3 NUDT19 MICU1 CYB5R3 NDUFAF7 PTCD2 DHRS2 TUFM NDUFV3 SELENOO ACOT9 MRPL38 NIT2 TK2 RPIA NDUFB8 GRPEL1 MTIF2 DNMT1 ABHD11 CMC4 GLS UQCC5 PTPN11 RFK MIMS1 ALKBH7 ABCB6 GRHPR SLC25A29 SFXN1 PCCA BCKDHB SLC25A10 HDHD5 ABHD18 MRPS18C GSR POLDIP2 DTYMK NDUFAF4 SMIM12 COX19 NTPCR PHB1 FECH HADHB PDHB STX17 STARD7 MRPL15 ADAR MTHFD1L COQ3 HIGD1A ATP5MC1 SDR39U1 C22orf39 GUF1 SCO1 COQ7 PNPLA8 ATP7B HIGD2A CYB5R1 BAX BAD RMDN3 LYPLA1 PYCR2 MRPL9 TST SLC25A42 POLG RIDA CPOX NFS1 COX20 MRM2 LONP1 HK1 PPIF SUCLG1 WARS2 COQ8A THG1L DMAC1 CYC1 PDHX UQCRC1 COA1 OAT SYNJ2BP ETFRF1 MTIF3 NME6 ATPAF2 ALDH5A1 PGS1 MDH2 NDUFA11 MTERF1 MTPAP NDUFV1 TRIT1 RPUSD4 MPV17 NLN MFF MTERF2 MPC1 TFB2M DCXR METAP1D FASTKD2 CPT2 CLPP MRPS23 TRNT1 COX7A2L YRDC SLC25A5 SLIRP NOA1 COQ6 MISO1 NME3 NUDT1 SUCLG2 VDAC1 HTD2 SPG7 MRPS6 RPL7L1 MTFP1 STAR MIMS2 ALAS2 SDHAF4 FASTKD5 PARL LARS2 CLPX TIMM23 IDH3G NIPSNAP2 TTC19 MIPEP MTFR1L NDUFB9 MTFMT OPA3 UQCR10 NT5C GFM2 DHFR GPX4 ABHD10 AFG3L2 NAXD ARMCX3 CPT1A MRPS26 MCUR1 RBFA YME1L1 MBLAC2 DDX28 MRPS31 TAFAZZIN TRMT5 ALDH1B1 SLC25A13 APEX1 CHCHD5 MALSU1 RARS2 HMGCL HAGH PREP TRMT10C TOMM40L MFN2 MRPS21 NDUFB11 SFXN3 EXOG AUH BAK1 NIPSNAP1 TIMM17B ALKBH1 VDAC2 DTD1 COX16 ETHE1 NDUFA8 METTL8 GLRX2 COX18 BRI3BP MCUB GSTK1 SLC25A33 MRPS22 NDUFB1 SLC25A46 TIMM8B MRPL21 NDUFA1 PDSS2 MPC2 TRUB2 BCKDHA UQCC3 POLRMT TAMM41 SLC25A11 PHB2 MRPS33 DHX30 MRPL17 AK2 FKBP8 PNKD NGRN FMC1 MRPL47 NSUN4 ERAL1 MLLT11 PDSS1 MCAT RMND1 NDUFAB1 MAIP1 MGST3 QTRT2 TOP1MT PRDX5 MRPL41 NDUFB5 SDHB SPRYD4 MRPS7 TMEM141 HEBP1 NDUFAF2 NDUFAF6 SUPV3L1 MRPL13 FH SDHA RMDN2 CLPB SLC25A12 NSUN2 MCEE PDF COQ8B BPNT1 SUCLA2 CHCHD2 CCDC127 NDUFS5 SDHAF3 FDXR SLC35A4 FPGS MTCH1 MRPS28 SFXN2 NDUFS2 DNAJC30 HSCB LRPPRC ROMO1 MRPL44 MCU TMEM160 PTRH1 ACSF3 MMADHC PARK7 ATP5F1C MTRF1L GOT2 LACTB NIPSNAP3A TMEM126A DNLZ MLYCD RACGAP1 AK3 TRMT11 TIMM10B PUS1 HINT2 THNSL1 FAHD2B COA7 COX14 MTERF3 TIMM29 D2HGDH GHITM ECI1 MRPS10 NDUFA12 AIFM1 ALDH18A1 ATP5F1B GCSH FASTKD3 DBT MSTO1 SLC25A32 MRPL10 MTX1 NADK2

Column: NIHMS1847457-supplement-Table_S2.xlsx-Normalized_MitoCoP_filtered-gene_symbol
Genes (835): OMA1 MISO1 MGME1 TIMMDC1 UQCRFS1 DNAJC11 MRPS27 CDK5RAP1 ACADSB PDE12 AIFM1 MT-CO3 SOD2 SDHD RDH13 MTCH2 CCDC90B RFK COQ6 TRMT1 GPD2 TIMM21 MRPS33 STOML2 UQCC3 USP30 ATP5F1D MTX2 COQ5 GPX4 MOCS1 ECHDC3 PUSL1 OSGEPL1 ABCB8 ALDH2 TIMM23 IDH3B PPTC7 POLG2 MSTO1 PCBD2 ALDH6A1 ATP5F1B GK SLC8B1 QTRT1 MUL1 MACROD1 STARD7 COXFA4 TOMM40L PTPMT1 MRPS26 TIMM10B MRPL58 NDUFB4 MICU2 FMC1 PARS2 MRPS17 ACADVL MRPL2 EXOG CS LAP3 MRPL1 ATAD1 NUDT1 COA7 MRPS28 TXN2 MTRF1L NDUFA13 SNAP29 CHCHD5 PAM16 ATP5ME SIRT3 SDHB MCEE FAHD1 VDAC1 IDH2 YRDC SLC25A37 DNMT1 PTGR3 HAX1 FDX1 SLC25A19 NT5C BCL2L13 ACADS MRPL55 DLST HSD17B8 SYNJ2BP NDUFAF7 IDH3A MRPL28 NT5C3A SDHAF4 MTERF3 MCUR1 ANGEL2 NDUFA6 CLPX APEX1 MT-CO2 DCXR NFU1 FUNDC1 KGD4 GFM2 BPNT1 CYB5B PHB1 LARS2 AARS2 DTYMK MRPL52 PNPT1 ETHE1 BCKDHB MRPS9 BCKDK PCCB SCCPDH ATP7B PRDX3 NDUFB11 PARK7 MTHFD2 HDHD3 TOMM22 SLC35A4 VARS2 SFXN2 ALDH18A1 SLC25A51 ALDH1L2 ISCA2 PCK2 TK2 MRPL3 UQCC1 PCCA MRPL21 MALSU1 L2HGDH DHODH ARMC1 RPUSD4 IDH3G TRAP1 PGAM5 RHOT1 COX5A TRNT1 CRAT TOMM7 BAD TIMCC MRPS18A OXNAD1 MMADHC CUTA PPA2 HAGH PYCR1 NDUFV3 CLUH GLOD4 PHB2 UQCRH NDUFA11 SDHA SPRYD4 MRPL54 MRPL11 AK2 PISD HSDL1 TIMM50 TATDN3 TRIT1 DLD NDUFC2 MLLT11 ECHS1 AGK CYCS TOMM34 UQCC2 NDUFS8 METTL15 SLC25A15 PLGRKT FKBP8 TRMT2B RAB24 ECI1 TRABD DHRS4 NDUFB5 TJP1 ECH1 IARS2 PTPN11 NUDT9 MRM2 TIMM10 MRPL43 BOLA3 CARS2 SIRT2 SURF1 COX15 POLDIP2 SIRT5 TMEM11 MTHFS NARS2 ALDH9A1 MRPL46 SLC25A22 SLC30A9 MRPL14 PTCD2 MRPL12 CBR4 TMEM256 COX19 FAM162A METAP1D PYURF SUCLG1 HCCS MRPS15 STX17 MT-ND5 RHOT2 COX11 CHCHD7 FXN MYO19 MRPL39 ATP23 MRPS2 TUFM SARS2 GRPEL1 MRPL37 NME3 MTFR1L STAR UQCR10 NDUFAF6 MRPS7 OGDH MRM1 GHITM PDSS2 CMPK2 CCDC127 ACSF2 PTRHD1 FASTKD5 TIMM8A SSBP1 YBEY TMEM186 NDUFA2 TFB1M ACAT1 NDUFA3 MRPL19 DNLZ EARS2 THG1L PRELID1 HIGD2A UQCRQ HEBP1 SLC25A10 LONP1 TIMM8B FASTKD1 DARS2 ABCB6 SDHC HSD17B7 OPA1 NOA1 MRPL15 MRPL22 MRPS22 NDUFS6 COX14 SPR ISCA1 ATP5F1A LRPPRC MTERF2 HINT2 OXA1L C8orf82 GATB NDUFS1 SLIRP TRMT61B GTPBP6 COX6B1 ALDH1B1 NDUFAB1 SCO1 ACOT9 TST CISD3 C22orf39 SELENOO COX7A2 DHRS2 TOP3A GFM1 DNAJC19 SLC25A26 DIABLO PPOX MRPL51 SLC25A38 MCAT FUNDC2 NDUFB1 MRPL27 NDUFA7 SLC25A4 NDUFV1 MRPS35 TMEM242 CLPP MCCC2 LETMD1 LYRM2 SLC25A3 NAXE TOMM70 YME1L1 PDPR SLC25A30 TMEM126B MRPS18B LACTB2 MRPL33 ACSF3 MMAB FH PUS1 VDAC2 LIAS TMEM177 BCL2L1 ELAC2 TWNK FIS1 COX18 GSTZ1 BCL2L11 RCC1L BCKDHA SLC25A12 GRPEL2 TMEM160 COQ8B CYB5R3 TIMM29 TPM3 SFXN5 MMAA MT-ND2 MFN2 SLC25A20 SAMM50 ALAS2 SLC25A1 TIMM22 NDUFA10 ACAD9 GCSH MT-ATP6 TRMU MIEN1 NLN NDUFB9 FDX2 CTPS2 MRPS23 MPV17L2 CPT2 ADAR MRPS31 GSR DMAC1 COX4I1 DNA2 NGRN DNAJC30 CISD1 OPA3 RTN4IP1 MPC2 RPUSD3 MCCC1 TFB2M MFN1 FASTKD3 MAIP1 CEBPZOS TRUB1 LETM1 SFXN4 MRPL48 GLRX5 SLC25A13 MRPL32 ALKBH1 MRPL57 FAHD2A TIMM17B NIT2 XPNPEP3 DHX30 DBT NDUFB7 ACADM COX7A2L GTPBP8 PGS1 DLAT SLC25A46 NIPSNAP1 TMEM14C NAXD MCL1 HINT3 MTERF1 TIMM9 ATP5IF1 RIDA TRMT11 SLC25A44 ECSIT DUT UQCR11 ATPAF2 HADHB TMEM223 TRMT10C ALKBH7 ACSL1 SDHAF2 COX6A1 BAK1 NDUFS2 VPS13A THEM4 COX16 DMAC2 NDUFB6 PDHB MT-ND3 TIMM44 MT-ND6 CRYZ SDR39U1 PTRH2 TXNRD2 SUCLG2 POLG MRPS34 ISCU MRPL13 TIMM17A UQCRC2 TDRKH NDUFA1 SPG7 GCAT PDSS1 ALDH5A1 PNPO NDUFS4 VDAC3 CPOX GSTK1 COQ3 D2HGDH IMMP1L IMMP2L TOMM40 NT5DC3 COA3 ATP5PO NFS1 DGUOK SLC25A29 REXO2 TOMM6 PIGBOS1 FDXR RSAD1 GLUD1 ERAL1 LYPLA1 RPIA NIT1 UQCRC1 CMC4 DUS2 MRPS6 MRPL53 MTERF4 MRPL10 NME4 ATP5MF COQ8A MRM3 SLC25A5 HTATIP2 RBFA LOC102724023 MRPL23 PNPLA8 SLC25A11 ATPAF1 OXSM MTRF1 PET100 AKAP1 TATDN1 TMEM65 TIMM13 RPL7L1 FPGS HSDL2 NDUFV2 HK1 MIPEP FLAD1 TRMT5 MRPL16 ABHD11 AUH MRPL18 TRUB2 SHMT2 ABHD10 SLC25A40 ME2 COX8A NDUFAF5 TAMM41 NDUFAF4 PPIF SCO2 MRPL20 CCDC51 FECH MTG2 THNSL1 QTRT2 GUK1 PDK1 NDUFS3 MFF NT5DC2 NNT DHTKD1 PNKD SMIM12 MICU1 AFG1L HARS2 GTPBP3 NSUN4 UQCC4 MRPL42 PTGES2 MCUB AFG3L2 CXorf38 COASY GTPBP10 MTCH1 RARS2 SMIM8 DDX28 GLUD2 GRSF1 COX17 ATP5MC1 LACTB MIMS2 C1QBP HSD17B10 ARMCX3 MRPL30 BAX NDUFA5 MT-ND4 MRPS12 NDUFB3 HIBADH COQ9 SLC25A6 AK3 FASTKD2 LYPLAL1 RMDN2 AGPAT5 UQCRB TMEM126A SDHAF3 TACO1 TOMM20 SLC25A21 HADH PDHX NUBPL CLYBL GOLPH3 CCS HIBCH MLYCD MRPS30 COQ7 ECI2 CRLS1 MRPL9 ARG2 DTD1 GOT2 MTG1 OXCT1 SLC25A42 SFXN3 PC NIPSNAP3A CYC1 NTPCR BPHL MTO1 MTFP1 SLC25A14 ARL2 MRPL24 SUCLA2 COX5B MT-ND1 MRPL40 BRI3BP NUDT19 RANBP6 IBA57 ROMO1 ATP5F1C NDUFB8 CHCHD2 PRDX5 MTIF3 METTL8 ALDH4A1 SOD1 QRSL1 NME6 MBLAC2 RACGAP1 COX20 MTNAP1 NDUFA8 MRPL35 MCU MIMS1 MDH2 MRPS21 NDUFAF1 HDHD5 SLC25A33 NUDT8 SLC25A24 MPC1 UQCC5 MRPL47 MRPS16 NDUFA12 ACAA2 ENDOG MPST ACSM3 MRPS10 HMGCL ABCB7 ETFDH GRHPR TOP1MT NADK2 AKR7A2 ADCK5 TSPO POLRMT MRPL49 SLC25A25 BNIP3L MRPS25 ARMC10 RMDN1 ETFA HTRA2 SLC25A32 PNPLA4 NDUFB10 FARS2 ETFB OCIAD1 CPS1 MRPL50 BCAT2 NDUFA9 GUF1 GCDH WARS2 CMC2 CMC1 ACAD10 TMLHE CLPB PARL HIGD1A MRPL44 MGST3 ACAD8 MT-CO1 HTD2 TARS2 MRPS24 MTHFD1L BCS1L MRPS14 ACSS1 YARS2 QDPR ABCB10 VWA8 ATAD3A SFXN1 ETFRF1 MT-CYB FAHD2B MRPS5 METTL17 CYB5R1 MPV17 MRRF SUOX COA1 MRPL17 MRPL45 MRPS18C MRPL41 ABHD18 KYAT3 RMND1 MRPL38 NDUFS7 TMEM70 GDAP1 FOXRED1 IDE PYCR2 MRS2 FASTKD4 MRPL34 ACO2 OAT PREPL COMTD1 ACOT13 ACSL4 GATC MTFMT PTCD1 PDF AK4 PDHA1 MRPL4 NDUFAF2 COX6C MECR TSFM C15orf61 PTRH1 TMEM141 COX7C TFAM EXD2 DHFR COA6 NIPSNAP2 LYRM1 KIF23 TEFM ATAD3B MTPAP NDUFAF3 NDUFS5 NSUN2 SUPV3L1 CPT1A MT-ATP8 MTX1 GLS GLRX2 PLPBP PREP MRPS11 RMDN3 DECR1 ISOC2 TTC19 MTIF2 MARS2 HADHA SLC11A2 HSCB
